Source: Rummagene, which extracts columns of genes from supplementary tables. Genes are given as human symbols even where the study used another organism, and not in the table's order.

Genes (8): GAPDH, NDRG1, SNAI1, SNAI2, TWIST1, TWIST2, ZEB1, ZEB2
Column: 41598_2019_41660_MOESM1_ESM.docx-0-Target_gene
Caption: of these two groups of MIBC patients was not different (p = 0.612) (Fig. **S1**)  supplementary material

Paper: PMC6435802
